Paper: PMC3123885
Gene lists read by software from the paper's tables and supplementary files (Rummagene). Names were converted to human gene symbols, whatever the organism studied; row order is not kept.

Column: v1.xml-Table_I-Antibody
Genes (7): FCER2, MME, CD38, CD24, SELL, CR2, THY1
